Source: Rummagene, which extracts columns of genes from supplementary tables. Genes are given as human symbols even where the study used another organism, and not in the table's order.

Genes (605): PITRM1 SDHD MRPL58 MAOB AK3 GRHPR DNAJC11 MRPS27 MRPL14 MDH1 STOM NDUFB6 NDUFB7 MTERF2 NDUFS7 BCKDHA TXNRD2 VWA8 NDUFS4 NDUFS2 MCCC2 TIMM9 PHB1 CISD3 ACOT13 UQCRQ NDUFA6 IDH3G NDUFB9 GFM2 MRPL54 MRPL17 MACROD1 OXLD1 ACOX1 AURKAIP1 MRPL37 NDUFS8 FMC1 MRPS30 MRPS22 MRRF TOMM70 GATC TIMM23 MRPL15 CLPX SUCLG1 MRPL48 BCL2L13 ECI2 NDUFB5 NDUFS1 SURF1 ALDH2 RHOT2 NFU1 OXSM HADHA MRPS6 NDUFS5 NDUFB8 MRPL41 MRPL45 IMMT NAXD MRPL19 PDHA1 FDXR GATB CLYBL HSCB PDP1 TEFM NUBPL ACADSB WARS2 CCDC51 TUFM ATPAF2 ATP5PD ETFA ECI1 MRPS16 GATD3 TIMMDC1 ECHDC3 UQCRC1 NDUFAF6 MRPL34 ADHFE1 GPX4 DNAJC19 CAT ACAA2 PTGR3 NUDT2 ATP5MG SDHAF2 ACSF2 COQ6 MRPL4 NDUFAF3 CARS2 YARS2 SMIM20 C1QBP MRPL23 FASTKD4 LYRM7 MIPEP ATP5PF CMC1 HSPB7 DHRS4 LYRM4 SDHA HTRA2 MRPL33 MRPL2 HSD17B10 NUDT6 FAHD1 FAHD2A MAVS HMGCL MTFP1 PCCB UQCC1 ATP5F1B NDUFAF1 TRNT1 ALDH4A1 RPL35A DLAT ABCB8 DLD COX5A TST FDX1 NDUFB2 SHMT2 NDUFAF4 MRPL46 NLRX1 TRMU IDH3A MRPS25 COX5B MRPL43 COX20 NDUFS3 MRPS28 BCKDHB PPA2 QDPR RDH13 MRPL47 MTX1 GNG5 ATAD1 HINT2 ISCU GUF1 MRPL1 ECHDC2 RPL10A ATP5IF1 HK2 SSBP1 NDUFA1 MTX2 GSTK1 MRPS18C MTFR1L DBI COA6 ATPAF1 CBR4 ISCA1 CHCHD2 PRDX3 LRPPRC FAM162A SLC25A4 NAXE DNAJA3 SCP2 RPS15A DCAKD CYB5R1 ACSS1 PLPBP LETM1 DNAJC30 MRPL27 TXN2 MRPL9 ALDH1L2 HIBCH PDHB GRSF1 SARS2 HK1 TIMM13 KGD4 ACAD10 ECHS1 MRPL57 LYRM2 PYURF GPD2 NNT MRPS33 HSPD1 MRPS7 IARS2 TARS1 OGDH FECH UQCR11 NDUFA12 AGK FIS1 NDUFV1 PRDX5 PNPLA8 NDUFC2 TMEM126A AIFM1 MRPL40 CHCHD7 NDUFS6 HEBP1 VDAC3 TMLHE CHCHD3 PHB2 ATP5PO MRPS5 COQ9 FDX2 PGAM5 MTIF2 SLC25A5 ACAT1 MRM1 XPNPEP3 TRIAP1 MRPL24 COX7A2L HDHD5 EPHX2 COX19 APOO HTATIP2 DHRS1 SIRT3 CPT1B FUNDC2 TOMM22 COA7 LDHD AFG3L2 PTRH2 NDUFB4 MRPL30 NDUFAF5 GLOD4 GPI MRPS9 RPS14 ATP5ME COX17 COQ5 DMAC2L COX6B1 SCO1 MRPL28 GOT2 SCO2 NDUFA2 SLC25A11 YME1L1 MRPL18 TFAM ATP5MJ BPHL MRPS10 POLDIP2 NDUFA9 CLPP MRPS14 RMDN1 OXA1L ACOT2 TMEM65 ETFB CISD1 SUCLG2 CPT2 COX7B ALDH5A1 UQCRC2 MCAT PCCA NUDT13 COX7A1 MCEE PET100 SOD1 MMUT ETHE1 NDUFB11 TSFM MRPL12 NMNAT3 ACADVL GAPDH PDK1 DAP3 KYAT3 ACOT9 ACYP2 BNIP3 CYC1 HIBADH MRPL3 AMACR MRPL16 MRPS26 NDUFAF2 MTCH1 PTCD3 GPX1 MRPL39 RDH14 PMPCA PNPT1 MRPL51 HCCS APOOL CYB5R3 GFM1 NDUFB3 MRPS18B NUDT8 ACADM AKR1B10 RTN4IP1 PRDX2 COX7C CS SLIRP TOMM40 CCDC90B ACSM5 PDK2 IDH3B ATP5PB DNAJC28 FAM185A STOML2 CCDC127 SPR NDUFA8 HADH OXNAD1 CRAT NUDT9 ACAD9 TOMM7 TOMM5 COXFA4 TIMM17B TPI1 ALDH6A1 EARS2 COQ8A TACO1 BCAT2 MRPL53 MECR GSR DGUOK IDH2 SPRYD4 AKR7A2 ACAD8 PARK7 TOMM20 NFS1 OCIAD1 ETFDH DBT CHCHD1 GFER LIAS ABHD11 SDHB ACSF3 OPA3 MDH2 TIMM8B MPC2 NDUFA7 MCUR1 ALDH1B1 MIMS1 HADHB MRPL22 PTGES2 ACSL1 TARS2 HSD17B8 NADK2 CKMT2 IBA57 TIMM50 MICOS10 SAMM50 NIT2 MLYCD TOMM6 UQCC2 DUT CYB5A SDHAF3 PDK4 MRPS21 UQCRB GLRX2 MRPL35 REXO2 CYB5B MRPL42 TIMM10 RPL34 MRPL13 ATP5MF COQ10A SLC25A42 MRPL11 ISCA2 MMAB SND1 GCDH SOD2 GLUD1 ATP5F1C IVD NDUFA5 ALAS1 DNLZ COX7A2 CYCS CPOX OGDHL MPC1 MRPS15 PPTC7 LYPLA1 MRPS18A ETFRF1 CMC2 MRPL50 TIMCC LACTB MRPL55 ATP5F1D AK4 DHODH ROMO1 UQCR10 SLC25A20 RHOT1 MRPL44 TIMM44 ENDOG DECR1 MT-CO2 GCAT ABCB7 COQ7 COX6C SPG7 MRPS34 HSD17B4 MRPL21 GCSH DIABLO HSPA9 COX6A2 AFG1L SUOX P4HB SDHAF1 THEM4 ATP5F1A SLC25A22 ABCB10 CHCHD10 PPIF PDF HIGD1A MTIF3 SUPV3L1 GSTZ1 QRSL1 NDUFB10 SLC25A3 RPS18 TRAP1 SCCPDH MFN1 CRYZ MRPS11 HSDL2 GLRX5 ACO2 MRPS35 MRPL49 PCBD2 MIX23 MRPS23 TAMM41 CHCHD6 MTCH2 LARS2 ABHD10 HARS2 PDHX ACADS OAT COX4I1 FTH1 OPA1 COQ3 HIGD2A DHRS7B SIRT5 PAM16 PRDX4 ECSIT ATP5F1E SDR39U1 SLC25A13 NDUFAF7 NIPSNAP2 VDAC1 NDUFA13 NDUFA11 NDUFV3 SLC25A12 MRPS31 ACP6 MFF ECH1 OBSCN UQCRH MRPS17 MCCC1 BCKDK FH PRODH COA3 HSPE1 TSTD3P HAGH AKAP1 L2HGDH GADD45GIP1 SUCLA2 MSRB2 NDUFA3 MPST TRMT10C LAMC1 AUH VDAC2 MRPS12 MSRA ACADL FXN GLS PMPCB LAP3 TIMM10B AK2 NDUFV2 NDUFAB1 OXCT1 BDH1 SQOR ATP5MK GRPEL1 UQCRFS1 ME3 COX6A1 CLPB DLST LONP1 MRPS2 BOLA1 NDUFA10
Column: mmc2.xlsx-Fig_S1_-_Mouse_heart_LFQ-Gene_names_primary; mmc3.xlsx-Fig_S1_-_Mouse_heart_quantif-Gene_names_primary
Caption: the coIP-experiments from mitochondria of different tissues, which allowed its identification but not quantification (**Tables S1**)  Table S1. Label-free Quantitative Mass Spectrometry Data, Related to Figures 3, 4, 5, S1, S2, S3, S4, and S6

Genes (74): MRPS34 MRPL18 MRPL58 MRPL55 CHCHD1 MRPL51 MRPL35 MRPL37 MRPS23 MRPL48 MRPL15 MRPL41 MRPS12 MRPL47 MRPL11 MRPL42 MRPL16 GADD45GIP1 MRPS6 MRPS21 MRPL53 MRPS18A MRPS2 MRPL23 MRPL33 MRPL30 MRPL24 MRPS25 MRPL12 MRPS30 MRPS17 MRPL2 MRPS31 MRPS16 MRPL22 MRPS35 MRPL21 MRPL19 MRPS14 MRPL39 MRPS9 MRPS22 MRPS27 MRPL45 PTCD3 MRPL57 MRPS18B MRPS33 MRPL43 MRPL27 MRPS7 MRPS15 MRPL34 MRPS11 MRPL4 MRPL17 MRPL46 AURKAIP1 MRPL54 MRPL1 MRPS18C DAP3 MRPL40 MRPL9 MRPL49 MRPL28 MRPL50 MRPS26 MRPL14 MRPL3 MRPS10 MRPL44 MRPL13 MRPS5
Column: mmc2.xlsx-Fig_S1_-_Mouse_heart_LFQ-New_ribosome_nomenclature; mmc3.xlsx-Fig_S1_-_Mouse_heart_quantif-New_ribosome_nomenclature

Genes (664): HMGCL GLUD1 MRPL47 FDX2 TSTD1 STX17 ATP5MF CHCHD2 SDHAF3 FABP1 RPL10A COX4I1 KYAT3 DMGDH MSRA NDUFB6 FIS1 MRPL57 NDUFB4 TIMM50 ATP5F1D MAOA DCXR CYB5R3 CKMT2 GFER TSFM ATP5MJ MRPL16 MAOB HSCB EEFSEC ETFDH TOMM70 HMGCS2 PNPO ACAD10 TIMM13 OTC HIGD2A CRAT COX20 NADK2 LDHD MCCC2 TKT COQ8B SDHAF1 RTN4IP1 CA5A TOMM6 IDE FKBP8 LONP2 GATC CLPP AARS2 OAT TXN2 COX5B MDH2 MRM3 MRPL43 ACAD9 LYRM4 ETFB GLDC NDUFA8 PTGES2 MRPL15 IBA57 MRRF DBI MRPL19 ALDH3A2 MTFR1 RPL34 PDK1 DCAKD ATP5ME SELENOO SDHD TOMM40 MRPL54 SFXN1 KGD4 PCCB BNIP3L PITRM1 NFS1 ATP5F1A MRPL21 SLC25A22 ACO2 YARS2 PHB2 DBT SDHA MRPL35 NDUFAF4 MRPS23 RPUSD3 PCCA GFM2 DHRS7B MRPL1 RCN2 MRPL10 NMNAT3 IDH3G MTFR1L TRNT1 GSTK1 MLYCD AASS AKR7A2 LACTB2 MFN2 CLPX AURKAIP1 MCEE ACP6 WARS2 TYSND1 EARS2 GATB TRAP1 RMDN1 SMIM20 UQCRC1 NIPSNAP2 NIT1 TRMT10C LYPLA1 UQCRH SLC25A4 FAHD1 EMC2 BOLA1 YME1L1 MPC2 HADH GRSF1 BAD TXNDC12 GCDH MACROD1 MRPS31 MCU OXSM ATXN2 PTCD1 NDUFV3 XPNPEP3 LACTB NUBPL BCL2L1 SLC25A45 MRPL41 ECHDC3 CRYZ MRPS28 EXOG PDK2 LYPLAL1 PNPLA8 ALAS1 HIGD1A MRPS35 NDUFA13 CCT7 MT-CO2 TOMM5 ALDH1B1 MRPS17 ATPAF1 NDUFS5 FASN MRPS15 RDH13 GLRX5 ABHD11 TOMM22 DHRS1 MRPL13 ATP5IF1 CMC2 STOML2 ECI2 CCDC51 PTPMT1 NDUFS7 AMACR ALDH9A1 PTGR3 NDUFS3 COX6A1 COX7C SPR SLC25A23 ALDH5A1 ACADL HINT1 SLC25A20 UQCRFS1 ISCA1 TIMCC SUPV3L1 UQCRQ AFG3L2 COX7B DHTKD1 MPC1 ALDH2 SOD1 COXFA4 MDH1 SUCLA2 DLD SLC25A3 MRPS18A TMEM126A GCSH UQCRC2 COA3 CLYBL CMC4 GUK1 GOT2 MICU2 MRPL18 SUOX HSDL2 RBFA RHOT2 ACAT1 APOO NNT GRPEL1 PET100 ATP5PF NDUFAB1 DECR1 PARK7 ACOX1 CYC1 ATP5F1B CPOX HSPD1 NDUFS8 PRDX2 PMPCA MRPL14 OXCT1 VDAC1 AIFM1 MTX1 OXNAD1 HAGH SLC25A21 HADHA AUH TIMM8B NDUFB11 CISD3 SUGCT MFF MFN1 ACADS SLC25A10 FAM162A CPS1 MRPL2 QDPR MRPL48 FECH ME1 PHYH LETM1 UQCR11 ACAD8 GSTZ1 DHODH NIT2 FAHD2A KMO COQ5 GADD45GIP1 THEM4 TUFM P4HB ABCB7 PDHX ABCF2 OXLD1 CHCHD6 NDUFB10 SURF1 ALDH6A1 PMPCB MRPL44 HDHD3 FDX1 NDUFA12 HADHB BCL2L13 PDP2 OGDH CHCHD1 FTH1 ERAL1 OCIAD1 TFAM ECH1 MRPS14 MRPS25 MRPL12 SLC25A13 RHOT1 GLRX2 NIPSNAP3B MRPL24 HSPE1 AFG1L MTHFD1 AGXT2 IDH2 SDHB SFXN5 ABCB8 PNPT1 NFU1 LRPPRC BDH1 TOMM7 COX7A2 TOMM20 MGST1 MMUT HSPA9 GLS2 NDUFA5 NDUFB7 LIAS SNAP29 MRPL53 MRPS33 COX6B1 HOGA1 MRPS24 CBR4 MRPL30 NDUFAF1 MRPS11 PDHA1 CCDC90B COQ8A BCKDHB SQOR NUDT19 RDH11 HIBADH HTRA2 RPS14 SDHAF2 REXO2 NDUFB9 NLRX1 MIPEP CHCHD5 MRPL50 NIPSNAP1 SLC25A11 CAT ACSF3 CMC1 UQCC2 SLC25A15 ATP5PB NAXD TIMM9 SLC25A12 SFXN2 PGAM5 NDUFA9 SIRT5 MTCH2 COX19 NDUFB5 UQCRB PRODH EPHX2 BNIP3 MRPS6 MRPL3 SHMT2 COQ6 AMT ECHDC2 MCAT ACSS3 ECSIT MRPL45 LYRM7 CISD1 NUDT8 MRPL51 COMT COQ9 MRPL58 HIBCH MICU1 UQCR10 SARDH ATP5PD TRIAP1 NDUFAF2 MRPL40 PRDX4 MSRB2 ATP5PO CHCHD3 CYB5B SARS2 SPG7 NDUFB3 BPHL SCP2 AGMAT COX17 MRPS16 GPT2 MRPL32 GSR FXN SSBP1 HSD17B4 PRODH2 MRPS30 NDUFA10 LONP1 GRHPR ACSF2 SUCLG2 MRPL42 PYURF NDUFS1 NDUFB8 NUDT2 DUT ALDH7A1 MAVS LYRM2 PTCD3 GLOD4 ALDH4A1 CHCHD4 NDUFS6 MRPS18B MRPL39 FHIT PRXL2A EHHADH CS ETFRF1 MMAB COA6 PTRH2 DLST MOCS1 MRPL52 MIMS1 MTX2 MRPS18C IARS2 NDUFS2 RPS18 MRPS5 PDHB TIMM44 IMMT ACOT9 AGXT IVD NDUFV2 MRPS34 NDUFA7 POLDIP2 ACADSB HDHD5 COX6C FDXR ATAD1 PLPBP ADHFE1 MRPS21 BCKDHA SCO1 HEBP1 ACSM3 PRDX6 MRPS12 TIMM10 COA4 CPT1A MRPL17 ISCA2 NDUFA6 SIRT3 CYP27A1 TAMM41 AKAP1 CPT2 GLYAT MRPL55 AADAT SPRYD4 MTFP1 CYCS SLIRP C1QBP ABAT CYB5A IDH3B TOMM34 TDRKH HINT2 MRPL33 TACO1 MRPL27 MCCC1 CHCHD7 NDUFA11 MRPL22 MTHFS ECHS1 TST PRDX3 NDUFC2 ECI1 GPX1 AK4 MRPS26 NAGS ACLY SLC25A5 RPL35A SLC25A1 VDAC3 PHB1 NDUFA3 SND1 MRPL28 NDUFS4 PPA2 GNG5 MTIF3 MRPL11 MRPL9 HTATIP2 CROT NDUFA2 ACOT2 STOM HARS2 MRPS27 PAICS GATD3 HSD17B10 MTCH1 ACADM DNAJC28 SAMM50 APOOL ACAD11 DHRS4 DNAJC19 ATP5MG OPA1 ECHDC1 L2HGDH MRPS7 PPIF MRPS9 NDUFAF7 RPS15A ALDH1L1 GCAT COX5A CISD2 PRDX5 DAP3 MRPL37 TIMM10B ACSM5 MECR MRPL46 CHDH CHCHD10 FH ENDOG AK2 TIMM17B SOD2 ETFA MRPS22 GPX4 MRPS10 VWA8 ACOT13 COQ7 ABCD3 SUCLG1 COA7 IDH1 MRPL34 GLYCTK ATP5F1E ISCU ATP5MK ACAA2 VDAC2 NDUFV1 MTIF2 MPST RMDN3 NGRN DLAT CLPB PAM16 ETHE1 GPD2 ACADVL SLC25A42 GAPDH MRPL49 MRPL23 MRPS2 DNAJC11 IDH3A DNAJA3 TXNRD2 MICOS10 ACSL1 TPI1 COASY COQ3 NAXE MIX23 PCBD2 LARS2 TSTD3P LAP3 SLC25A46 AK3 DIABLO HSD17B8 GPAM ATP5F1C GFM1 ACSM1 OPA3 ACSL4 ARMC10
Column: mmc2.xlsx-Fig_S1-_Mouse_liver_LFQ-Gene_names_primary; mmc3.xlsx-Fig_S1_-_Mouse_liver_quantifi-Gene_names_primary

Genes (76): MRPS17 MRPL47 MRPL34 MRPL50 MRPS9 MRPL43 MRPL11 MRPS25 DAP3 MRPS14 MRPS30 MRPL1 MRPL51 MRPL12 GADD45GIP1 MRPL28 MRPL18 MRPS27 MRPL22 MRPL53 MRPS34 MRPL9 MRPL33 MRPL42 MRPL13 MRPS22 MRPL57 MRPS7 MRPL48 MRPL27 MRPS10 MRPS18B MRPL52 MRPL15 MRPS12 PTCD3 MRPL35 MRPL23 MRPL54 MRPS18C MRPL14 MRPL2 MRPL49 MRPL58 MRPS31 MRPL55 MRPL21 MRPS6 MRPL24 MRPL10 MRPL16 MRPL39 AURKAIP1 MRPL40 MRPL44 MRPS35 MRPL46 MRPL37 MRPS33 MRPS21 MRPS11 MRPL3 MRPL30 MRPL32 MRPL45 MRPS16 MRPL17 MRPS18A MRPL19 MRPL41 MRPS2 MRPS5 MRPS23 CHCHD1 MRPS15 MRPS26
Column: mmc2.xlsx-Fig_S1-_Mouse_liver_LFQ-New_ribosome_nomenclature; mmc3.xlsx-Fig_S1_-_Mouse_liver_quantifi-New_ribosome_nomenclature

Genes (721): ACAD9 MRPS6 CLPX ACSM1 ATP5PB GPX4 MRPS10 UQCRFS1 SLC25A23 AGXT2 GLRX2 ACOT2 AKR7A2 ECHDC3 FTH1 PTPMT1 NDUFS8 RPL10A SLC25A13 DDAH1 MRPL38 ABCD3 NAXE MRPL37 GLRX5 HSD17B10 PTRH1 ECSIT NUDT9 MRPL15 TAMM41 DECR1 REXO2 LACTB ACSF3 GCSH SNAP29 ETFDH AARS2 LONP1 NUDT2 MRPS23 UQCRH BAD NDUFB10 SLC25A15 SPG7 ACAD11 DNAJC11 PGAM5 KMO RCN2 SOD1 NNT GCDH LYRM2 MRPS22 PTRH2 ARMC10 AK2 NDUFA13 BDH1 GHITM COX17 GATC DLD LACTB2 MTFR1 OCIAD1 PITRM1 OPA1 TPI1 CISD2 ACADSB PCBD2 SDHAF3 STX17 BCL2L1 HINT1 GRHPR NDUFB4 DHRS1 MTFP1 TRMT10C PLPBP GLUD1 GFER MRPL40 MRPS24 ATP5PO SUCLG1 PRORP ATP5PF SLC25A12 AMACR NDUFA2 ECHS1 NDUFAF6 GATB COX20 DNAJC28 MRPL12 NDUFAF2 NDUFA9 MECR SLC25A21 RPS14 RPS15A STOML2 CHCHD1 COQ6 SFXN5 GSTZ1 NFU1 MRPS18A NFS1 MRPS2 MPC2 ALDH1B1 NDUFB3 OGDH HSD17B8 MSRB2 ATP5MG COX6B1 APOO PCK2 COX7B HIGD1A OXNAD1 TOMM22 P4HB MCAT OXSM QRSL1 NUDT19 ACADVL ME1 GOLPH3 NDUFAB1 ATP5F1C MCUR1 HADHA TXNRD1 TOMM70 MRPL27 TOMM20 MRPL39 CYP27A1 TSFM PRDX4 EXOG COX7A2 MRPL53 FDX2 SIRT3 MRPS28 MRPL2 MRPL51 YARS2 CBR4 PHYH MCEE GSR VWA8 MTHFD1 MRPL10 METTL15 VDAC2 BNIP3 IBA57 UQCRB DHRS4 SLC25A3 TIMM9 TUFM GATD3 ACSL1 MRPL18 LYPLAL1 ME3 EHHADH PRDX6 MRPL9 MTCH1 FXN SLC25A4 GTPBP10 TXN2 GATM ATP5PD NDUFB2 NDUFB8 DNAJC19 GLDC PPTC7 NDUFC2 ACAD10 FH RARS2 ADHFE1 ACSM5 CROT ATP5ME XPNPEP3 TIMM22 ACAA2 TOMM5 FAHD1 ACADS MRPS26 ACOX3 MRPL23 TIMCC AURKAIP1 HSPD1 PRDX3 MICOS10 ACOX1 FAM162A HSPE1 PARK7 AADAT MRPL34 PPA2 PMPCA BCL2L13 PNPT1 NIPSNAP1 IDH1 TOMM40 MRPS18B PRXL2A HADH COX7C UQCR10 RHOT1 ACSS1 PDK1 ATP5IF1 MRPL48 KYAT3 ATP5MF SUCLA2 MRPS30 GLYAT MRPL45 MRPL24 HMGCL DMAC2 IMMT AUH DHODH ECI1 ECI2 VDAC1 TIMM8B MLYCD NDUFS1 MRPL28 LYRM7 DNAJA3 SLIRP MFN2 RHOT2 IDH3G OPA3 UQCC2 GAPDH HIGD2A RDH13 SLC25A35 ACAT1 HSD17B4 MRPS31 CAT GLYCTK RPUSD3 PTGR3 NGRN CMC1 NDUFA8 LDHD NDUFB7 ETFB ABCB10 DNAJC30 PHB1 MCU GCAT MRPL14 ECHDC1 MRPS15 ECH1 CYB5A SQOR MAOA LIAS ATP5MK MTCH2 RBFA MRPS5 GPD2 NUCB2 COA7 TXNRD2 SPR ALDH9A1 MTX2 DBI MRPL42 DMGDH HSCB COX5B CLPB CRAT RMDN1 NIT2 UQCC1 PET100 NDUFB9 PYCR1 YME1L1 HDHD3 SLC25A45 TKT TST NDUFS6 MRPL4 PDHX NDUFAF5 SLC25A20 ATPAF1 CHCHD10 NDUFA3 RPUSD4 GFM2 TIMM10B PDP2 SDHAF2 MRPS12 RTN4IP1 DIABLO NME3 NDUFS3 GPI MDH2 TIMM50 NDUFS5 LRPPRC ACSS3 CISD1 DCAKD EPHX2 CHCHD7 PYURF PTCD3 MPC1 MRPL22 ALDH5A1 MDH1 GRSF1 MRPL58 IDH2 MRPS14 MRPS27 SAMM50 TOMM6 ATP5F1A ATAD1 TSTD3P MTIF3 HIBADH COA4 VDAC3 MPV17L MPST DLAT IDH3A AKAP1 MFF NDUFAF3 SDHD HCCS IARS2 IDH3B AASS CA5B FKBP8 CARS2 FDXR MRPL50 PHB2 MRPS17 MRPS25 AIFM1 ATP5F1D MRPS9 NDUFAF7 PYCR2 NDUFA5 CMC4 MRPL19 NDUFA6 PET117 CPT1B PAICS PTGES2 ISCA2 ACOT13 CHCHD3 TIMM13 RPS18 PRDX5 AFG1L CHDH ACOT9 AFG3L2 MICU1 HSPA9 ACADL HEBP1 SFXN2 UQCR11 ALDH4A1 MIX23 SLC25A11 GUK1 BCKDHB DARS2 COQ3 LETM1 MTFMT SFXN3 ARG2 MRPL1 CLIC4 CHCHD2 KGD4 FASTKD4 NDUFA7 CISD3 PNPO COQ7 ACSL4 EMC2 EARS2 MRPL46 GPT2 MRPL47 TACO1 CPT1A ABCB7 NDUFA12 MRPL20 COQ8A MRPL33 BPHL CYB5B CCDC90B PRODH SFXN1 THEM4 MFN1 DNAJC15 ETFRF1 NMNAT3 MRPL32 CYCS MACROD1 GOT2 MTX1 TXNDC12 COX7A1 MRPS35 GLOD4 SLC25A5 LONP2 POLDIP2 SUOX SHMT2 NIT1 FAHD2A MRRF COX4I1 SDHAF1 HTATIP2 SDR39U1 BCAT2 SARDH COASY NDUFB6 SELENOO DAP3 PPIF PDHA1 CYB5R3 OAT HADHB SUCLG2 AKR1B10 ACAD8 GFM1 CYB5R1 ALAS1 AGK CYC1 NDUFAF4 MRPL21 SLC25A46 CCDC127 PTCD2 MRPL30 DHRS7B TIMM10 MRPL16 TRIAP1 NDUFV1 ISCU NIPSNAP3B MRPL44 C1QBP NLRX1 HMGCS2 GSTK1 APOOL ALDH6A1 MRPL55 NIPSNAP2 NDUFV3 MRPL57 SLC25A10 MRPS16 UQCRC1 ACSM3 FDX1 CMC2 MRPS7 ENDOG ACLY MTERF4 HAGH MRPL49 NDUFB5 SOD2 MRPL35 RPL35A PRDX2 CCDC51 ACP6 SCO2 PAM16 LARS2 TMEM126A ACO1 ATP5F1E DUT PDK3 DCXR COX5A MRPS21 DHTKD1 MT-CO2 SDHB SLC25A42 SMIM20 BCKDHA CPOX SLC25A22 RAB11FIP5 SLC30A9 MTRF1L OXCT1 ALDH1L1 NADK2 CRYZ MRPL17 MTFR1L NDUFB11 ABCB8 LAP3 SUGCT GUF1 SLC25A1 NDUFAF1 CPT2 ETHE1 HAO2 COA5 MMAB HARS2 NDUFA10 ATP5F1B AMT MRPL11 PDP1 TYSND1 ECHDC2 MRM2 SCO1 MAVS MPV17 TIMM44 ACADM MRPL41 ATP5MJ SSBP1 MCCC1 ISCA1 RMDN3 AK4 PTCD1 NDUFS4 HK1 TRAP1 MOCS1 LYPLA1 QDPR MRPL3 CHCHD5 GLS DLST CHCHD6 MIMS1 MGST1 COQ5 UQCRC2 HDHD5 HTRA2 FARS2 MMUT NDUFS2 FUNDC2 HSDL2 AK3 MTIF2 SPRYD4 PDK2 NUDT8 ALDH2 NOA1 COX6A1 COXFA4 CLPP HOGA1 COA6 ACYP2 NDUFV2 NAXD MRPS33 BCKDK CPS1 HIBCH OXLD1 MTHFS RPL34 SUPV3L1 HINT2 COA3 PCCA CS L2HGDH MRPL13 WARS2 PDHB RDH14 COX19 DNLZ ETFA MRPS18C SND1 OXA1L MIPEP ACO2 TFAM ACSF2 MRPS34 FIS1 SDHA TRNT1 ABAT CCT7 FHIT MGST3 GRPEL1 NUBPL ABHD10 COX6C NDUFA11 IVD MCCC2 CKMT2 ALDH3A2 TOMM7 BOLA1 GADD45GIP1 PNPLA8 PMPCB SARS2 PCCB SCP2 TSTD1 UQCRQ DBT FECH TIMM17B ALDH7A1 CHCHD4 COQ9 GPX1 CLYBL SIRT5 ABHD11 MRPS11 MRPL54 LYRM4 MRPL52 SURF1 MSRA NDUFS7 MRPL43
Column: mmc2.xlsx-Fig_S1_-_Mouse_kidney_LFQ-Gene_names_primary; mmc3.xlsx-Fig_S1_-_Mouse_kidney_quantif-Gene_names_primary

Genes (79): MRPL2 MRPL30 DAP3 MRPS18B MRPS16 MRPL48 MRPL55 MRPL11 MRPS30 MRPL24 MRPS9 MRPL47 MRPS11 MRPS22 MRPL27 MRPL34 MRPS26 MRPS35 MRPL22 GADD45GIP1 MRPL4 MRPL33 MRPS2 MRPL16 MRPS23 MRPS12 MRPL35 MRPL54 MRPS10 MRPL43 MRPL19 MRPL38 MRPL17 MRPL58 MRPS27 MRPL52 MRPS15 MRPS31 MRPL13 MRPL15 MRPL3 MRPS33 MRPL41 MRPL10 AURKAIP1 MRPS25 MRPL28 MRPL44 MRPL32 MRPS18A MRPL23 MRPL9 MRPL50 MRPL53 MRPS14 MRPL39 MRPL40 MRPS17 MRPS21 MRPL21 MRPL45 MRPL46 MRPS6 MRPS5 MRPL51 MRPL57 MRPS34 MRPL20 CHCHD1 MRPL18 PTCD3 MRPS18C MRPL12 MRPL42 MRPL37 MRPL49 MRPL14 MRPS7 MRPL1
Column: mmc2.xlsx-Fig_S1_-_Mouse_kidney_LFQ-New_ribosome_nomenclature; mmc3.xlsx-Fig_S1_-_Mouse_kidney_quantif-New_ribosome_nomenclature

Genes (794): KGD4 G3BP2 EIF3A EEF1A2 HNRNPC ISCA1 LETM1 RAB7A MRPL20 PDHB LIMA1 RYR2 EIF3I CNN1 AKAP1 MTCH2 TMLHE MICOS10 PCCB MTIF2 SERPINH1 TOMM5 RPL11 MGST3 MRPS23 RAB14 BNIP3 NSUN4 RPL29 SLC25A11 BCKDHA MTCH1 PHGDH MRPL58 COX5A MRPS24 MAVS ATXN2 GOT2 TOMM22 CYB5A MRPL19 NDUFB11 NUBPL IVD ATP5PD AGK ERAP1 BCL2L13 COQ9 CLASP2 MAP1B FAM120A SCO1 UQCR10 MRPS18B CFB UBAP2L HK2 ITIH1 ZC3H4 AK2 PGAM2 COQ10B MALSU1 MICU1 PET100 MRPL35 TCN2 MRPS14 EEF1A1 RAB11FIP5 RAB1A EIF5B RDH13 OAT MRPL53 TTN NDUFA13 ALAS1 RPL28 MRPS6 EEF2 PDIA6 HPX HSP90B1 DGLUCY ABLIM1 RPL19 MRPS2 MRPL54 MTX2 OCIAD1 ISCA2 TMEM126A COX6A2 CSRP2 COQ8A MRPL4 SIRT4 RPS8 NUCKS1 EIF3E AFG3L2 MPC1 RPL31 NRAP ME3 LDB3 TIMM10 RAB18 NDUFB1 DDX3X MRPL55 ACAD10 MRPL18 NDUFA12 TXN NEBL MRPS26 STARD7 PCBP1 PRDX1 CASQ2 SLC25A5 TIMM50 CTSZ NDUFB3 MRPL45 DDX5 IARS2 SYNJ1 MARS2 ACAD9 AHSG SART1 HMGA1 HHATL OMA1 NDUFA10 TOMM6 RPS20 APOA4 SLAIN2 CAVIN2 APOOL NUCLEOLIN TIMM23 MCCC1 EFEMP1 GFM1 RPL14 ACSL1 STOML2 IDH3B MRPL46 VDAC1 MRPL9 SOD2 RPUSD4 GFM2 FHOD3 NEXN TEFM TNIK DUT PRODH SLC35A4 CAST DLD TRMT10C MRPS25 ACAA2 DCAKD HDGFL2 SLC25A13 ATP5IF1 MATR3 KRT8 PRDX2 ATP5MG HNRNPLL SDHA RPS18 CHCHD6 CHCHD1 BOLA2 ATP5ME ITIH4 HSD17B8 HSDL2 AP3M1 NDUFAF3 SUB1 YTHDC1 GKAP1 FHL2 SMIM8 MRPL34 RPS28 TIMM29 PPIA MGP HAX1 ACTL6A NDUFV3 HSPA9 NNT SLIRP UQCRC1 BRD3 JPH2 ADCK1 MTHFD1L RPS23 H1-2 PNKD CMC2 MDH2 HMGB1 NDUFAF7 MIEF1 NDUFS2 SQOR TOMM40 CHCHD3 ACOT13 H2BC9 MRPL2 RARS2 TRIR RHOT1 ACADVL CAMK2D ACYP2 DMTN BOLA1 TRAP1 PDLIM5 SCYL2 PMPCB PPA2 GPD2 NFS1 EIF3F CYC1 TNRC6B MRPS7 RPS9 CKAP5 EIF3H ZC3HAV1 LDHD C1QB NDUFS4 VPS13D CRYAB RCC1L NDUFS7 MPC2 OGDH NDUFV2 FN1 MRPL15 ZNF22 COX6C ANP32A SLC27A1 YARS2 TECR MRPL52 UQCRQ MTFP1 SLPI PHB2 MTFR1 ABCB7 TRAK1 HSD17B10 RAP1B DAG1 RPL38 ISCU CPT1B PRDX5 BDH1 PZP LRPPRC MT-ATP8 FAHD2A MECP2 HNRNPL SYNPO GOLGA3 SLC25A20 PPIF SLC25A42 GSTO1 GRPEL1 DDX28 NDUFS6 CSRP3 AHNAK BOLA3 PAM TRAK2 MRPL13 NDUFB9 C3 PLIN5 MRPS18A HSP90AB1 PTGES2 NDUFB8 SMARCC2 PDK1 CAVIN4 NOA1 NDUFA8 EIF3B ATAD1 VIM JAK1 ARMC1 ACTG1 SPG7 CTNND1 NEMF PCYT1A COX4I1 PDHX RPL24 UQCRFS1 MRPL27 MYO18B MTG2 DHRS1 RCC2 MRPS31 MTPAP DBT OPA1 ARIH1 SUPT16H ANK3 PDS5B SIRT5 PELO HSPA5 ALDH4A1 NDUFB7 HTATSF1 PRDX3 ENDOG TJP2 PCCA ETHE1 RPL26 LAG3 THBS1 HOMER1 NDUFA2 TMEM11 HNRNPK AUH CYCS PAF1 OGDHL MRPL14 HSPE1 NDUFS8 MYO18A ANXA2 IK TMOD3 MRPL1 EIF3C SUCLA2 SLC7A6OS MRPS30 CKMT2 ETFDH GADD45GIP1 LIPT2 IBA57 PAM16 COQ5 SF3B1 DAP3 MRPL38 GJA1 ATP2A2 MTFR1L ATP5PB ACAD8 PHB1 PGAM5 BNIP3L RPL17 VWA8 PPP1R12A CS GATAD2B PARK7 AKR7A2 ATP5F1B ACADL RPL23 SDHB MRPL28 NARS2 GPX4 ACO2 TMEM177 NUDT2 TPI1 MTERF4 PKM EIF3G SUCLG2 ACADS MRPL39 ATP5PO CFHR2 GC TAOK1 ABHD11 PTMA COX20 HADHB KLHL41 OPA3 MRPS22 SFPQ ABCF1 CWC15 TUFM GLUD1 EIF3D PURB PROB1 MYOZ2 ATP5PF PPP1R3A UBAP2 PREPL SLC30A9 NDUFC2 MYOM1 MRPL23 IDH3G ATP1A1 HK1 RPS27A RPL7 RAB5B MAPT RILPL1 NDUFA9 MYL3 CCDC127 TIMMDC1 MRPS35 MRPS34 ABCB8 C1QC MRPL44 MRPL43 CALU COQ10A MRPL42 NDUFB4 NFU1 MIMS1 MRPS9 LTBP1 MRPL50 MRPS21 FECH NDUFA6 PLIN4 MYCBP MTDH SUPT5H ABHD18 PKP2 UQCC5 CLASP1 MFN2 MICOS13 HEATR1 MRPS27 H2BC12 MRPL33 ETFA MRPL48 HNRNPA2B1 MYBBP1A KIF5B GTPBP10 MCCC2 MRPL24 COQ3 UQCRH DLAT FGB LMO7 TFAM ENO1 DNAJC19 ALKBH7 NDUFA7 LANCL1 CARD19 TRA2B C1QBP HCCS MAP4 MRPS12 SEC61B ALDH2 MRPL22 MTX1 MRPL21 GTF2E1 PLEC DNAJC11 SH3BGR MT-CO2 AIFM1 PDK2 HADH MRPS28 ECI1 MIF APOA1 ECHS1 HP1BP3 UQCRC2 ACTC1 RPL13 PERM1 MRPL17 COX6B1 CDK13 MRPS16 RBP4 SLC25A12 NIPSNAP2 RPS11 DNAJA3 MRPL16 MRPS17 ACAT1 MYOM2 RPL23A CNN3 TUBA1B HAGH SPEG TMPO RPS25 PALLD SAMM50 HMGB2 OXA1L SORBS1 PAPLN NGRN TJP1 SLC25A22 ADHFE1 IDH3A RPS4X NDUFAF4 CPT2 MRPL57 NACA ACOT2 PPP1R12C SYNPO2 MRPL32 VDAC3 SPTBN1 ATP5F1E PLG ECI2 RPL32 MDH1 SSB TNNT2 MRPS15 GAPDH CLPB NLRX1 TUBB4B TRABD MYOT EIF3L RPL18A RHOT2 SRSF7 HSPA8 ZRANB2 SRL MRPS33 TNNC1 RAB21 LPL COX7A2 GATD3 PTCD3 TIMM44 ANK1 MSRB2 IMMT SELENOH RRAD HSPD1 TTR RALY H1-0 SUCLG1 PSIP1 SMIM20 MRPL51 H2AJ COQ6 LONP1 KANK3 RAB11B TNNI3 TRUB2 AZGP1 C4B NDUFV1 NDUFA11 BAG3 SORBS2 PDIA3 SLC25A46 DLST DECR1 FLNA OTUD4 CTTN PRRC2A MRPL41 FH PTGES3 MRPL40 PRRC2C HIBADH PRUNE2 MMAA NDUFS5 MYBPC3 MRPL10 MTG1 WBP11 MRPS18C STK38 EPB41L2 COX7A1 RAB12 RBFA GK CHD4 MLIP ACOT9 COA3 HNRNPU LARS2 ALB OXCT1 MRPL12 ALDH6A1 CALD1 SAFB ALDOA PALM2AKAP2 TUBA4A SRSF3 RPL10 C1QA EML1 UQCRB OXSM FKBP8 PPP1CB MLYCD APOO RPL12 PPTC7 PRXL2B ERH RAB5C NDRG2 COXFA4 GRSF1 FXR1 KNG1 IDH2 FAM162A RPL35 PRKRA MRPL30 PDK4 COX5B RPS3A TF SERBP1 MFF PFKM MRPL11 CFH MAP7D1 ACADM GNAS ATP5F1D FAHD1 HCFC1 APOH ARMC10 MTIF3 FXR2 PTCD1 MRPS11 LMOD2 HMGCL CFDP1 MRPL3 SAFB2 GLOD4 MACROD1 MRM3 TOR1AIP1 CISD3 BCKDHB MTFMT TMEM65 NDUFB5 MYH6 PDHA1 ERAL1 BIN2 CAVIN1 SLC25A4 TFB1M CBR4 VDAC2 COX17 ATP5F1A MRPL49 HNRNPA1 GLYR1 NDUFS1 CFI GSTZ1 PPP1R12B EIF4B ATP5MF HADHA MRPL37 ADO MRPL47 AURKAIP1 YBX1 MRPS5 MTX3 GLG1 SLC25A3 ETFB CISD1 GSN RPL7A MRPS10 NDUFS3 MRM2 HRC CRAT MXRA8 TOMM70 FGA SERPINC1 GPAM ATP5F1C FBLN2 MFN1 TCOF1 ACSS1 NPPA ANK2 GLRX5
Column: mmc2.xlsx-Fig_2_S2_3-Heart_mL62_CoIP-Gene_names_primary; mmc3.xlsx-Fig_2_S2_3-_M_m_heart_mL62_CoIP-Gene_names_primary

Genes (80): MRPL11 MRPL52 MRPS34 MRPL14 MRPS31 MRPL50 MRPL54 MRPL45 MRPL57 MRPL42 PTCD3 MRPS30 MRPL2 MRPS27 GADD45GIP1 MRPL22 MRPL37 MRPL17 MRPS26 MRPL18 MRPL19 MRPL49 MRPL46 MRPL41 MRPS33 MRPL15 MRPL32 MRPL24 MRPS18B MRPL20 MRPS5 MRPL3 MRPL44 MRPL39 MRPS2 MRPL47 MIEF1 DAP3 MRPS23 MRPL30 MRPS18C MRPL53 MRPL58 MRPS17 MRPS18A MRPS6 MRPL51 MRPL48 MRPS25 MRPS35 CHCHD1 MRPL34 MRPL4 MRPS12 MRPL1 AURKAIP1 MRPL28 MRPS21 MRPS22 MRPL13 MRPS9 MRPS16 MRPS11 MRPL40 MRPS10 MRPL38 MRPL33 MRPL35 MRPL21 MRPL23 MRPS7 MRPL27 MRPS14 MRPL43 MRPS15 MRPL9 MRPL10 MRPL12 MRPL55 MRPL16
Column: mmc2.xlsx-Fig_2_S2_3-Heart_mL62_CoIP-New_ribosome_nomenclature; mmc2.xlsx-Fig_2_S2_3-Liver_mL62_CoIP_LFQ-New_ribosome_nomenclature; mmc2.xlsx-Fig_2_S2_3-Kidney_mL62_CoIP_LFQ-New_ribosome_nomenclature; mmc2.xlsx-Fig_S4A_-_GTPBP10-FLAG_CoIP_HEK-New_ribosome_nomenclature; mmc2.xlsx-Fig_5D_-_PUSL1-FLAG_CoIP_HEK-New_ribosome_nomenclature; and 7 more

Genes (881): LRPPRC UQCRH PTGES3 CLCC1 TMOD3 ECHS1 ATL3 SLC35A3 SAYSD1 MDH2 BCKDHA YIF1B FADS1 SCYL2 PTGES2 OXSM MRPL9 HSD17B2 SUCLG2 MRPL41 AMFR FH SHMT2 RAB11B GPX3 KMO MRPS7 CMC2 MT-CO2 MICU2 DLD HSD17B11 ALAS1 MCRIP2 UGGT1 SORBS2 PKP2 EIF4B STX5 SUCLG1 CNOT12 GPAT4 MRPL43 AVEN HSD17B8 RDH16 NFX1 FMO1 PRKAR2A GATD3 ATL2 MYO1C SLPI MRPL52 HSD17B12 PDHX NFU1 GAPDH LARP4 C3 TST QDPR NOMO1 NUCKS1 GADD45GIP1 UQCRC2 VWA8 CLPB MRPS33 NDUFA13 SPAST LRRC59 ABAT GLDC C1orf35 DLST RCC2 RPL7 FAM32A RDH13 VDAC3 KARS1 PPOX BNIP1 GLS2 SDHB HNRNPC CAPZA1 MRPL47 FAF2 HSDL2 RETSAT UQCRFS1 RAB18 TEX2 MRPS24 MRPL16 C8B SLC25A22 PNPO BDH1 LIMA1 LNPK GPX4 PF4 GCH1 S100A9 GPT2 MRPS16 PAICS TMEM11 ATP2A2 ADH1A ACSL5 SELENOK ECI2 SYNJ1 PCCB CMPK2 TMEM177 PRPF31 ECI1 MRM2 RPL13 SLC38A3 ERAL1 MYO1D PUSL1 SERPINC1 MRPL38 MLYCD DDX17 ARPC2 SLC25A5 MIA2 ACAD8 MRPS23 HSPD1 CFH MRPL39 GLYR1 CALR SLC25A10 CMBL SLC25A15 OTUD4 ESYT1 MTX2 CAPZB COX5B NDUFB4 MRPS18A CLMN COX6B1 PRODH PELO MRM3 MRPL18 MRPS2 ABCD3 KRT8 RNF185 RAP1B COL18A1 OXA1L RPS23 NNT RPL38 RPL23A GLOD4 MRPS6 CYB5A C8G RPS28 APOO SEL1L POR ATP5PF SCP2 SLC7A6OS NUFIP2 CTSH MMAA RAP1A CCDC47 TMPO ARFGAP3 ACSM1 MTHFD1 CYP1A2 ARPC4 MYO1B DLAT ATP13A1 SFXN1 PRDX1 MRPL17 EIF4G1 ARPC3 LONP2 MTIF3 DBT PRDX5 SLC25A3 MOCS1 LONP1 UPF3B LARP1 KLHDC7A PGAM5 PDHA1 TJP1 NARS2 RAB1A TGM2 CHCHD3 IDH3B MRPL34 MRPL21 SELENOF TDRD3 GRN MTPAP MRPS11 MALSU1 AKR7A2 APOA1 ZC3HAV1 EPB41L2 SGPL1 ETFB ALDH3A2 APCS MRPL22 IDH1 MRPL51 GLYAT ACO2 BHMT RPL11 ALDH2 GFM2 CYP8B1 RPS4X SGPP1 DNAJC11 DNAJA2 ATP5F1B DUT SUN2 SRPRA HAX1 GLUD1 FADS2 GCDH PDIA4 ACOX1 HSPA5 MRPS14 NDUFA8 TECR UBAP2 HSPA9 HP GPAM MRPS28 CYP27A1 RMDN3 TF EHHADH ETHE1 AIFM1 MRPL1 LPGAT1 NUCLEOLIN NDUFA2 EIF3D ACADVL AUH PTBP1 KGD4 COXFA4 ANKFY1 MRPS15 PDHB DDRGK1 MTHFD1L MRPL13 NUDT7 STIM2 HTATIP2 PTBP3 SARDH GNMT ACAT1 NDUFB3 RANBP10 FETUB RPUSD3 ATP5MG TJP2 KIF13B HSPE1 ACSM3 PCCA ITIH4 DNAJB12 ALDH1B1 HNRNPLL ATXN2L SLC27A5 MRPL20 SELENOH TAPT1 SUCLA2 DECR2 MLEC MTFR1L ALKBH7 MRPL4 CHCHD6 DAP3 PABPC1 YBX1 MRPS17 STOML2 MSRB2 FBLN2 SELENOO HELZ2 GPD2 ACSL1 EEF2 OMA1 SRSF1 ELL PTPMT1 ACAD11 SELENBP1 ITPR2 NFS1 OSBPL8 AKAP1 OAT RPN1 SACM1L PPP1CB HSD11B1 CPS1 FGB MRPS5 PIPOX MTX1 MTDH CA5A COL1A1 MRPL24 PIGR PALM2AKAP2 CALD1 CPOX MRPS18B SRSF5 DNAJA1 AASS DHRS1 EIF2AK3 SDHAF1 SRRM1 HPX STRN EIF3B PZP OTC SLC25A11 DHX57 ACTR2 MARS2 FAM120A EPB41 TARDBP LBR CISD1 MRPS35 FN1 ADRM1 SND1 SARAF VCP STX18 TTC36 PPA2 VAPB BCKDHB RPS8 VDAC1 MRPL32 ACAA2 SPG7 NUMB ACBD5 VMP1 COX18 REEP6 EEF1D SLC25A46 RPS11 STBD1 MIEF1 ALAS2 NHSL3 TIMM29 YME1L1 FGG RMDN2 RPS3A SRSF6 MRPL54 MRPL58 JCHAIN CAPZA2 NUDT19 SEC61B AFG3L2 JAK1 MTUS1 EIF4G3 DSTN STIM1 ACOT13 CHDH HACL1 BNIP3 PNKD METTL15 RPL4 GYS2 PHLDB2 ACOT12 MRPS22 CTSB RP9 SLC25A21 TOR1AIP1 GLG1 HNRNPK IDH2 SEC61A1 FLNA HNRNPU LARS2 RPS24 RARS2 MRPS12 IBA57 METTL26 SLC39A7 CFL1 CA5B CYB5R3 AK2 MTG1 AMBP MRPL46 RNASEH1 MRPS10 MRPL12 EPHX2 AMT SLC25A1 PHB2 ACADM ALDH9A1 AMACR ATP5MF LIPT2 CSRP3 PEX1 CERS2 PMPCB HADHB G3BP2 NAT8 HNRNPH2 GFM1 PGRMC1 PRDX4 TUFM ACTR3 CANX GCN1 COX7A2 WDR91 UQCRC1 FMO5 PREPL TOMM22 SLAIN2 MRPS25 AGMAT C2CD2L TXNDC12 APOE DNAJC19 RPLP0 PEX14 ACTC1 UGT1A1 GRB14 ACAD9 SDF2L1 MRPL15 PARK7 ECHDC2 ISCA1 ENDOG COBLL1 TRABD MICOS13 LRG1 SELENOS ERP44 PRRC2C VAPA NDUFA12 HSD17B4 MRPL23 MTERF4 NDUFAF4 HERPUD1 MCCC1 ERH TMT1B MRPL10 SELENOM CS MRPS34 MIA3 SLC35A4 NDUFAF7 UBAC2 ARHGAP42 RPL12 GOLIM4 EIF3G GSTZ1 SIRT4 SAMM50 TNRC6B ACP6 CTTN MYH9 TUBA4A TEX264 MRPS18C HSP90B1 MRPL35 ACTG1 ECHDC3 MRPL40 ATXN2 NLRX1 ALDH4A1 ELOVL2 IDH3A TDO2 MIMS2 LETM1 DHTKD1 NDUFA10 TCF25 MRPL53 SPTBN1 TRAP1 PON1 EWSR1 H2BC9 LARP4B TXNDC5 SUOX CISD3 LRRFIP1 DDX28 MRPL30 MRPL19 PTGR3 ATP5F1D EIF3I STAU1 ANK3 RAB14 HIBADH ACSS3 MRPL49 SDHA C2CD2 ZYX CYP2E1 GPX1 PAPSS2 DDX5 FKBP8 THBS1 HSD17B10 RETREG3 UFC1 CD5L COQ8A HSPA8 TIMM50 HAGH MT-ATP8 PJA1 MRPL14 PTCD3 THRAP3 NGRN ATP5F1A ATAD1 FNDC3A PHB1 MAOB LANCL1 ABCF1 MAT1A STK38 CAMSAP3 HCCS P4HB TOMM70 IQGAP2 NDRG2 BOLA1 VDAC2 MICOS10 EEF1A1 PDIA6 EIF3C H2AJ TRIM14 MAP7 ARL6IP4 BOLA2 RACK1 COX4I1 ZNF598 ALB ACADS MFN1 NDUFA7 SUB1 SC5D NDUFS1 GLRX5 TIMM17B COL4A2 PDE3B RNF5 PEPD HNRNPA2B1 CNN3 MRPL45 MPC1 ATP5ME MRPL28 CFP CAST RAB5B COMT PDIA3 HINT2 MRPL57 FAM162A DNAJB11 RPS10 PSMD4 RPL6 MIGA2 TRMT10C CAT NDUFS6 TUBB4B PRRC2A NIPSNAP1 MRPL37 HDLBP MCCC2 TIMM9 IMMT MPC2 HADHA PCBP1 DNAJA3 MTCH2 DGLUCY EIF3H MRPL11 COX6C RPL7A MRPL50 MRPS31 OGDH UQCRQ MAP7D1 RAB7A ETFDH TRAK1 FAHD2A TBL2 SEC22B UBAP2L MPST MDH1 TPI1 PLG DERL2 MRPS21 ASS1 TFB1M YARS1 CALU MMUT VRK2 GLYCTK HMGCL TTR GRPEL1 ACOX2 MRPL33 GOSR2 BAAT COL4A1 GOT2 MAVS DERL1 DNAJC25 RPS2 WBP11 AURKAIP1 ABHD16A SMIM20 CLPX MRPL48 REEP5 ADHFE1 LRP1 CBR4 ATP5F1C SVIL SERBP1 SQOR PRKRA RRBP1 LLGL2 MTFR1 ACSF2 UBXN4 PPP1R12A OS9 RHOT1 MRPL27 BOLA3 NSDHL CORO1C CHCHD1 SLIRP PDZD8 HABP4 SUGCT NAGS NAXE UFL1 EIF3A SUMF1 CFB MRPL44 EGFR ACADL CPT1A MRPS27 ATP5PO SLC25A23 TRIM21 CP GCAT ATP5F1E EIF5B MAP4 ETFA BIN2 RPS20 TFAM RTP3 NOLC1 TXN ANXA2 TMX1 SLC25A13 LSG1 COX20 MRPS30 LDHD POLDIP2 OPA1 ALDH6A1 RPL19 AHSG HDHD3 PEX6 GPHN GFER EMC4 COA3 SLC27A2 MRPL2 MGST1 NDUFV1 FECH NSUN4 ARPC1A MTSS1 CTSA PEX16 ISCU RPL29 COX6A1 RPL28 ARPC1B PRODH2 CTNND1 APOOL DTX3L GTPBP10 HAMP MRPS9 ABHD15 SIL1 MRPL3 AP3D1 C8A NUBPL HMGB1 ABCF2 CMAS TMEM126A RAB5C SPTBN2 CTSL HADH MRPL55 MICU1 MRPS26 CTSZ MTG2 COX19 MRPL42 GRHPR SRSF3 FGA ARL6IP5 NDUFA9 TDRD7 NDUFV3 ACOT4 RPLP2 DDX3X HMGCS2 ARMC1 PCBP2 H1-0 AP3S1 NDUFB11 ABCB7 TEFM RAB21 LMO7 OCIAD1 LACTB RTF2 AP3M1 FAHD1
Column: mmc2.xlsx-Fig_2_S2_3-Liver_mL62_CoIP_LFQ-Gene_names_primary; mmc3.xlsx-Fig_2_S2_3-_M_m_liver_mL62_CoIP-Gene_names_primary

Paper: PMC6859486 (part 1 of 2)
